Source: Rummagene, which extracts columns of genes from supplementary tables. Genes are given as human symbols even where the study used another organism, and not in the table's order.

Genes (49): AMPH AP2M1 APOO ATP5F1B ATP6V1B2 ATP6V1E1 ATP6V1G2 BEX4 BEX5 CALY CCK CHGB CHRM1 DHCR24 EPB41L3 EPDR1 GOT1 GPI GPRASP1 INA KIFAP3 LDHA MAL2 MDH1 MIF MRPS23 MT1M MTX2 NAP1L5 NECAP1 NELL2 NME1 NPTX2 NRN1 PCSK1 PLK2 PSMB3 SCG2 SERPINI1 SLC39A10 SLIRP SST STAT4 STMN2 TAC1 TUBA4A TUBB3 TUBB4B VSNL1
Column: 13326_2016_79_MOESM1_ESM.xlsx-GSE5281-Gene

Genes (26): ADAT1 ASZ1 BORCS6 BRD1 CACNG4 CIDEA ENTR1 FAF2 FSD2 GK2 GREB1L HDHD3 IL11RA KLK12 LANCL2 LEMD3 MED14 MPP3 MYH11 NPR3 RAB25 RBMY1J SHC4 STK40 THBD TTC19
Column: 13326_2016_79_MOESM1_ESM.xlsx-GSE44770-Gene

Genes (21): BAGE BORCS6 BRD1 C19orf25 CACNG4 CCDC88B CPB2 ENTR1 GIMAP2 GJB7 GPATCH1 HAPLN2 HSD11B2 IL11RA KCNH4 NDUFA8 PHLDB1 SERTAD2 SLC6A1 TPMT WAS
Column: 13326_2016_79_MOESM1_ESM.xlsx-GSE44771-Gene

Genes (17): ADAM10 APLP2 APP BACE1 DLG4 IL1B IL6 JUN LRP1 MAPK3 MAPT MIF PTGS2 STAT4 STMN2 TGFB1 TUBA4A
Column: 13326_2016_79_MOESM3_ESM.xlsx-Sheet1-Prioritized_Candidates

Paper: PMC4939021
